Paper: PMC6514858 (part 2 of 3)
Gene lists read by software from the paper's tables and supplementary files (Rummagene). Names were converted to human gene symbols, whatever the organism studied; row order is not kept.

Column: 41388_2018_488_MOESM2_ESM.xlsx-MERT_GES_-_Slug-MErT_GES_Slug
Caption: As EMT has been extensively studied in multiple human carcinoma types [17–**2**]  Supplemental dataset 2 - Signature lists and Oncomine
Genes (948): GSDME, NCALD, SPTBN1, CLEC2B, RFX6, ANKRD31, WFIKKN1, ATP1B2, RGS13, SPTSSB, NTRK2, CNN1, ABCB5, RASL11B, GFRA1, RNF217, TRAF1, ATP2B1, SLC44A5, IGDCC3, ATP10D, B4GALT6, FAM177B, EMILIN2, MC3R, NANOS2, BCAS1, PCDHB10, ADH1A, CHD1, ARID4A, MAMDC2, MCC, PELI3, ABCA12, ZNF117, IFT80, CCL2, MAN1A1, FCHO2, ZNF735, GCG, NHLRC3, SPARCL1, PJVK, LDLRAP1, DAPK1, WDR86, FRMD6, PPP1R10, ZMAT3, HMGCS2, H2BC26, LYRM9, CHRNA3, NBL1, SERPINA6, GAS1, CXXC4, SLC7A5, HEG1, ABCA3, GAPDH, RAB6B, HHAT, PNLDC1, FLII, NDUFAF4, RASL10A, CIB2, DEPDC5, CPNE5, BIRC7, ZNF99, DOK3, CAMKK1, RNF144B, YPEL4, PRR16, ARHGAP28, OTUD7B, FXYD6, TSPAN12, IL27, DFFB, CRYBG2, FASN, ABR, JOSD1, KCNC1, EPHA10, RPS26, LRP2BP, CCDC126, MAML2, H4C16, HLTF, PCDHB16, INCENP, ST8SIA4, MYOF, GDPD1, BICRA, KLHL1, TRIM2, BPIFB1, NLGN1, ERP27, PLEKHH1, CCDC88A, KIF12, C1S, LRRN1, LGI3, ARHGAP24, CAMSAP3, FREM1, TRPC1, ANKRD2, DPP9, LRRTM4, SPATA2L, SAMD5, MNX1, FAM227B, ATRX, FHIT, SBNO2, CYTH3, ST6GALNAC4, ATP6V1B1, LETM1, CTSO, GHRH, H2AC6, RHOBTB3, BOP1, KTN1, KCNQ4, RAB3GAP1, SERPIND1, PTPN14, TLE3, NPAT, ANP32D, ZC3H12B, ACAD11, SPC24, KIAA0825, WNT7B, GUCD1, MCAM, SEMA6D, RBAK, ASXL3, UBQLNL, HORMAD2, SENP7, SLURP1, KDM7A, ZNF208, SRXN1, LAMB1, ZEB1, EFHD1, USP2, MYB, FGF6, MFSD6L, CDKN1C, KCND2, PHEX, EMP1, MORN3, CD82, DMRT1, DCN, PLPP7, TAFA2, ACOXL, FBXL19, WNT6, DMBX1, TMPRSS4, RXFP1, OR7G1, ARHGAP20, MAMLD1, KCNMB4, GATD1, LIMK2, HS6ST2, NTF4, NMI, FILIP1, AGMO, PTPRB, GLS2, AKR1B10, ABHD17A, UPK3A, FOXH1, MAP1S, FKBP4, PCDHB14, ENTPD7, PALM2AKAP2, U2AF2, SSTR2, MUC12, NFKB2, GMPR, TRPM3, PTPN13, GIN1, EMID1, CEP290, FOXJ1, PRRX2, NLRP1, ACVR2A, ZNF385B, TTC36, IGSF11, UNKL, ZNF711, TSPOAP1, GNG2, CACNA1G, OR51G2, PPP2R2C, POLR1G, DCHS1, ZNF608, ADAP1, CORO2A, ZCCHC18, SCIMP, LGALS1, TTR, DENND1C, POLRMT, HHEX, TUBA8, HOXA11, IL20, NR6A1, LCA5, SCN5A, SH3PXD2A, TTC39A, PCMTD1, RNF208, ELAPOR1, RCBTB2, HSD17B13, LCT, PCDHB15, LRRC4C, KLK15, NBEA, FAP, SYT5, NDRG4, MTA2, PLXND1, OLIG1, FBLN7, HR, MED12L, ZMAT1, SLC12A7, PWWP3B, DISC1, ST14, KNG1, PIK3AP1, NCAM1, BMP6, SPARC, RELN, FAT1, ASAH2, MUC4, CAVIN2, VGF, KLF4, APOD, TENT5A, ZNF541, KPNA2, ZDHHC5, MAGEC1, TMEM62, FBXL7, HTR3D, SEMA3F, PTPRC, IL11RA, AKAP9, SNAI2, PRSS55, ALOXE3, SCNN1A, OTOF, TMEM132B, IFFO2, WNK2, SLC6A20, CCDC148, ANKRD50, LRFN2, IGF2, CYP2C9, CA12, RNF212, AAK1, SCN4B, NR5A2, CYBA, TGFBI, PIK3CA, MTURN, PSORS1C1, ARAP3, SLC25A19, MTMR7, EEIG1, CRISP1, ABRAXAS1, TLE4, CCDC18, LRRIQ1, GBP4, GATA2, IL11, ELAVL2, WIPF1, CSPG5, CLCN5, STAM, POLK, TCP11, CBLN2, BAZ2B, P2RX5, HLA-DOA, CCL14, DDX25, FGD3, CLEC2D, KCNK16, PLCH1, RALGAPA2, HMGN5, S100A3, CWC22, PMP22, VPS33B, RFTN1, SLC22A15, KHNYN, TBC1D30, SPOCK1, PCM1, TRABD, HLA-DPA1, CRYAB, MCTP2, DCAF1, TEKT5, HLA-DRA, RPS6KA4, TGFBR2, AGPAT4, COL23A1, MPV17L, TRPV5, VIM, CCNF, COBL, ANKDD1A, USP18, SPEG, ZBTB20, PXDN, PCDHB9, CRMP1, TRIM14, FAM43B, RNLS, FRRS1, FOXD1, TNC, C1R, RHOBTB1, TSPAN15, OR6C74, BCL7A, TNNT1, PADI2, ANKRD40CL, SLAMF9, ABCD1, EEA1, MPDZ, LRRC32, RDH12, CYP3A4, OSR2, HID1, CHURC1, TAS2R14, RASSF5, FAM133A, TBC1D10B, SERPINE2, ZNF780A, DGKA, NECTIN4, MATN2, ABCC2, KLK1, NEK1, KLHL21, LDLR, BTBD8, A2ML1, ZNF626, ZBTB7A, CADPS2, TMF1, CCDC88C, TSPAN14, HFM1, PLEKHA4, NOCT, MYOZ1, ASB17, DAB2, ZC3H12C, SMC6, JMJD1C, EGFLAM, DENND5B, CKMT2, LRRC74A, THSD7A, NAA60, S100A10, MRPL43, PLCD4, SAMD10, KLF12, QPCTL, FBXL2, HSH2D, TRIM25, CP, SP6, ROR2, CEP85L, ZNF684, CUX2, ZNF644, EPS15L1, CD3D, COLQ, TMEM63A, THOP1, LRRC4B, ISYNA1, TPTE, TDO2, CCDC3, FANK1, HAUS7, ANO4, CHST1, TRIP11, RNF43, ANKRD26, SSX3, MROH8, GABBR1, ARHGAP23, BSPRY, MFHAS1, MBNL2, MDN1, ZNF213, DNAH7, WNT5A, NTM, MBP, FKBP7, NECAB1, DDC, ANTXR1, KCNC2, PTPRR, S100A2, LCORL, RALGPS1, NRARP, NTN4, TSHZ2, CNOT12, GEMIN5, TAP1, CALCOCO1, BEX1, CHST11, LRP5, IGSF1, FNDC5, QKI, DMD, PRKAR1B, NNT, CCDC183, MYL9, LLGL2, ADH1B, PLEKHH3, ABCA8, PLEKHG6, WWC2, NFATC2, ROCK2, SHC3, GCM1, ZC2HC1A, CCDC80, P2RY13, PEAK1, DZIP3, SLC27A2, SGCA, ASB16, PREX2, JAM3, SAMD14, UTS2B, ABLIM2, CAND2, NFIB, ZNF572, KIF5A, MRC2, ATP1A2, ATG9A, MRPS12, CAPN6, AKAP14, PSIP1, SULF2, TMEM44, GLI3, NOS1, TMOD2, G6PD, PCOLCE2, MAPT, ARID5B, KATNIP, COL6A5, AUTS2, SDC2, MFSD8, CTRL, RSPO4, SAMD9, PGM5, ETV5, SLC1A2, UNC79, DNAH6, RGS3, ENTREP3, SMIM3, PI4KA, SCRN1, NTN1, PEG10, COL13A1, ALDH1A1, GLDC, CMTM3, CD22, BEND5, DUSP7, PANK4, THBS4, SNX8, PAEP, KCNH7, SHF, LRSAM1, TCOF1, ACP3, MID1, CFD, KSR2, PCLO, SLC13A5, ATOH8, SNED1, OPRK1, AQP3, SYT13, FBXO46, ZNF214, SCHIP1, ZNF677, DOCK9, MYH8, MGAT4A, PRDM8, FGFR2, HSPB2, ABCG2, CDR2L, CGN, CYP3A43, PSMD3, CLCA4, NGFR, TRAF2, CYP3A7, CYP3A5, ANAPC2, EPHB3, PLEKHS1, EXTL1, ORC1, FHOD1, PRPF19, ADORA1, NHS, HEATR9, SCN3A, TNNI1, PCDHB6, GOLT1A, SH3GL3, ENOX1, FOXC1, FXYD3, DNAH12, BOD1L1, PRKAA2, ARMCX3, ZC3H7B, SLC7A13, MATN3, MASP2, DNAI7, MAPKAPK3, PRICKLE3, COL5A1, CRISPLD1, DKK3, NDST3, NKX2-3, BRD10, AFAP1L2, YES1, PARM1, ZC3H12A, TUBB6, MYBPC2, ADAMTS9, PKP1, SIDT1, HTRA1, TUFT1, ALLC, TPBG, ATAD3B, UBN1, TAMALIN, TOGARAM2, TMTC1, TMEM102, FRMD5, PPP1R14C, DGKG, ADAP2, CDC25A, DLG4, AP1S2, SNCA, TTL, KATNAL2, CHN1, CDH18, RGP1, MPP1, PDGFRB, ADAM19, PIP4K2C, MLLT3, ZFYVE28, PRSS27, ATP10A, HOXA7, BDKRB1, DNAJB6, SLCO4A1, CPNE7, BEND7, SACK1D, TNFRSF1B, AMIGO1, SYNGR4, DRC11, PLAGL2, PNMA2, MAP1B, DDX60L, BCL2L14, OPRD1, SLC46A2, NIBAN2, CCDC66, SLC25A27, EFNB3, SULT2B1, PCSK5, ZNF444, ACVR1C, DEF8, MMP7, SYT11, FRAT2, ANKRD22, CAPN10, SLC45A2, MSR1, ZZEF1, UGT3A2, SLC22A2, SCAF1, LAMA4, TBC1D32, DLGAP1, RESF1, RSF1, INTU, ATP6V1C2, PCYT1B, FMO4, VASH2, SERPINF2, EDAR, TLR3, REV3L, PXDC1, PDCD1LG2, TMEM163, APOF, ARHGDIA, APOA5, RSAD1, PAPPA2, PSPN, PEX6, ZSCAN10, NPR3, CHST4, ATM, MOGS, IGFBP6, COL3A1, TNFRSF11B, SWT1, SNRPD3, ST3GAL6, PCDH18, FMOD, UNC45A, MAB21L3, PPP1R3D, CFAP73, EML6, OVOL1, PCDHB12, MAP1LC3A, NAP1L3, MFN2, ZNF260, PARP14, HASPIN, FAM53A, MMP2, C3, TRIM66, DMC1, EPHX4, DOP1B, MFGE8, PELI2, LRATD2, IL17RD, CCDC82, SGO2, TPR, ACOX2, NR1D2, CHD9, FAM20C, C2CD2L, SOX9, PDGFRL, PLCB1, CDH26, GNG4, DCAF4L1, ALX4, HAPLN3, ADAT3, OCLN, LUM, KIF25, TFAP4, NADK, CUL5, ERBIN, LGI2, ISX, LRRC39, DUSP6, B3GAT1, ELOVL4, PFKFB2, TXNDC16, SOWAHB, DYNLT2, NECTIN3, CHST2, PRODH, SYT2, COL12A1, MAP3K7CL, JRKL, DBNDD1, NUDT10, ACSL4, PMM2, DMKN, ABCC8, ZC2HC1C, AGR2, DOC2A, PLA2R1, ELF5, IFI30, BCAP31, RASAL3, ANKZF1, DTX3, MYO16, DIO1, WNT11, CENPE, CDCP2, FGL1, FHL1, ADIG, MED22, PPIP5K2, RAI2, ANTXR2, PADI1, ZNF25, CAV2, ROCK1, CLDN4, CLDN10, DYNLL2, IL17REL, SAMD12, FCGRT, SPRED1, KRT9, FEZ1, EBF3, PRPF3, MTUS2, CHRM1, AGT, CENPN, FOLR1, RICTOR, QPRT, RASSF8, HMGCLL1, HIP1R, H2AX, MTOR, TUBB2B, FOXN1, GAB1, RDH13, ZNF334, PIM2, CLDN15, REXO1, STAG2, SFRP1, LIPH, ZMYM5, SLC4A4, MTF1, NRG3, STON1, IRS1, OR5V1, PIANP, NRXN2, PLCL2, PGM2L1, TENM2, FAM78A, COLGALT1, ATP2C2, MGP, C1QC, SH2D4A, NR3C1, DDX51, HACD1, HIF3A, ANXA1, PHLDB2, FADS1, FUT3, UNC5A, OGDH, IFI44L, TNFRSF10A, CDCA5, AKAP6, MISP, GALNT14, GPR173, LCP2

Column: 41388_2018_488_MOESM2_ESM.xlsx-MPS-Slug-MPS-Slug
Caption: As EMT has been extensively studied in multiple human carcinoma types [17–**2**]  Supplemental dataset 2 - Signature lists and Oncomine
Genes (424): RAI1, SLC5A6, PSMC3IP, ELF3, H2AX, SLC25A22, PIK3R5, AR, IRF7, CAD, CDCP1, RAB26, ZNF395, CENPP, SNX27, MMP17, TRMT61A, PHF20, GNB1L, RRM2, LLGL1, CCL27, EPPK1, KYAT1, SRCAP, KIF20A, FOXK2, NT5M, MECOM, MORC2, CATSPERZ, MTA2, KNG1, PTPA, SPATA2L, NBEAL2, COLGALT1, TM4SF5, FHIP2B, SETDB1, DNAAF5, DIAPH3, IL6R, USP21, SDC1, BIRC5, TPRN, RALGPS1, DIAPH1, SCLY, CAMSAP1, PRKCZ, OTUD7A, PUS1, CPT1A, OGFR, OVOL1, MLXIP, GATA2, ATAD3B, CDC6, GRB10, ZNF646, NCAPD2, EDEM1, RAD54L, FAM120C, RNF19B, CEP250, PRR11, FAM53B, AMH, SREBF2, MNT, SCARB1, MAP1S, ISYNA1, TPX2, DGCR8, RNF208, PKMYT1, SSH1, CPNE7, SECTM1, PPARGC1B, NOP2, ZMIZ2, GOLGA3, CDCA5, LAD1, DEAF1, DVL1, CNOT12, SCRIB, LRRC45, GRB7, IRF2BP2, POLR3E, SKA3, TOMM40L, DAZAP1, RAB11FIP3, ASB6, DNAH11, AGO2, GLDC, DENND1A, CA12, MYBL2, RRP9, SLC25A19, TRIM28, ZNF213, SLC26A1, NCOA3, KLHDC10, WFIKKN1, SERPINA6, MRPL38, MZF1, COL11A2, MCM4, PTDSS2, LONP1, MAT1A, SLC46A1, ANKZF1, RNF187, VMO1, SEMA4F, H1-3, DOK3, LARP1, BCL9, FGL1, CDC42BPG, ZNF512B, TMEM184A, ARRDC1, FANCG, MKNK2, PHF8, WDR62, ABHD11, PROM2, RBM19, ZNF777, FOXJ1, PLEC, PEX6, TMEM86B, NUP210, KLHL25, ADA, TCF20, HGFAC, IL11, UBOX5, NLE1, ODAD3, CASKIN2, ARHGAP33, TRAF4, DDX51, TICRR, PMS2, SULT1C4, RHPN1, WDR4, CGN, GET4, FBXL19, VANGL1, DENND4B, PYCR3, SYNJ2, BSPRY, POC1A, SLC34A3, ZBTB7B, MTCL2, ALG3, ZNF668, GPI, EFTUD2, ARTN, GAK, BOP1, MYO9B, KIFC1, CLN3, USP54, HGS, MGAT4B, NIBAN2, KHSRP, NSD2, ABCA3, FTSJ3, HDGF, EPS8L2, MAVS, TBX1, PDHA1, ADAP2, KIAA1671, HDAC4, OAS3, GSK3A, ADGRG6, PKP3, ABCB6, RNFT2, VDR, LRFN1, RBM22, NCAPG2, U2AF2, TRPM2, LRSAM1, NACC1, E2F2, CMIP, PIP5K1C, NOL6, ADORA2A, KIF4A, NACC2, RHBDF2, THOP1, NPLOC4, BRI3BP, PACS2, EN2, PTPN14, PTK6, PLOD3, PTCD1, ARFGEF3, RAB6B, SGTA, VWA1, LIMK1, MTA1, DOT1L, LCE2A, ITPR3, DHCR7, LETM1, MBOAT7, UBAP2L, CCDC88C, AMER1, FADS1, SFMBT1, UBXN11, FAAP100, CYP1A1, OXSR1, ZNF623, CCDC85C, ARHGEF39, TACC3, SULT1A1, PIF1, YWHAG, CYFIP2, PSMD3, TMEM114, SLCO4A1, WNK1, EPB41L4B, FKBP4, SLC38A10, PPM1F, PIP4K2B, ABHD8, ODF2, KIF2C, RDM1, GNL3L, MIER2, NSD1, CDR2L, JADE2, TLE3, HDAC7, SMG5, PRRC2B, SLC10A1, TNNT2, PFKL, NALF2, STAU2, HSD11B2, ATXN7L2, USP43, FASTKD4, ZNF552, SP1, CAMKK2, PRICKLE3, MUCL1, HTT, SZRD1, BRD4, RUBCN, CMTM8, CYP2D6, A2ML1, TRIM11, SCAMP4, GTSE1, NMU, BUB1B, MANEAL, NCAPH, CDCA8, RASSF7, SLC7A6, CDC45, H3C7, FANCD2, SH2B2, TRAPPC9, MARK2, PPARD, INSIG1, MON1B, CASP10, B4GALT1, GAS2L3, SLC7A5, GFOD2, FASN, COG7, FBRS, RAD51, ACIN1, LRP8, PRCC, SNX8, ELL, CDCA2, INCENP, CAPN15, CLPB, BAX, AGPAT3, PDE4DIP, LRRC14, RPP25, EHMT2, AGAP3, DUSP7, SAPCD2, CEBPA, TMEM97, PRR14, FOXM1, GALNT18, RCC1, MAZ, ENTREP3, INF2, SPEN, CIT, ARIH2, PLEKHH3, POLR1G, MBD3, RNF24, NSMF, GTF2A1, SGK2, LLGL2, CCDC183, SKI, WDR5, UBE2Z, AP3D1, PXN, GEMIN5, ORAI1, POLRMT, CENPM, SHROOM1, NPRL3, LMNB1, RNF213, TRIM47, CPTP, DNHD1, MCF2L, RAB11FIP4, KLF11, E2F1, RALGAPA2, ARID1B, NFE2L1, PAQR4, DHX37, WHRN, PRXL2B, PRC1, SPAG5, EEF1A2, UNC93B1, RTKN, ABCA2, BRF1, MAPKAPK2, MYO19, JAG2, TRABD, MAP3K9, PNPLA6, CYP26A1, NOC4L, MYO1C, PATJ, INTS3, DNAJB1, TEAD4

Column: 41388_2018_488_MOESM3_ESM.docx-1-Forward; 41388_2018_488_MOESM3_ESM.docx-1-Reverse
Caption: LNCaP cells generated to have Dox-inducible expression of green fluorescent protein (GFP) (LNCaP–iGFP; Figure **S1**)  Supplemental Figures Tables and Legends
Genes (14): MKI67, SNAI2, EPCAM, FOXM1, ESRP2, SNAI1, CCNB1, CCN2, VIM, ESRP1, CDH1, ZEB1, RPL32, CDKN3

Column: 41388_2018_488_MOESM1_ESM.xlsx-Cluster_I-1_2
Caption: expressed in the LNCaP–iGFP cells at any timepoint during the experiment (fold change ± **1**)  Supplemental dataset 1 - Clusters
Genes (1094): ZNF436, BMF, ABTB1, NR3C1, PAQR8, L3MBTL1, PAPSS1, RHOBTB3, SNCA, CACNA1G, COLEC12, TSPAN3, APBB2, TMEM98, TNRC6B, TTLL3, SIN3A, CRABP2, NEURL1, ZNF711, FAM167B, MSN, FXR1, EFNB3, TFDP2, EFEMP1, C1S, PBXIP1, ARMH4, TSHZ1, TPST1, PRIMA1, MINDY1, CFAP20DC, STON1, AAMDC, EML3, CRLF1, NDRG4, EMILIN2, FXYD6, PPM1N, FSD1, PGF, ZNF703, TCF7L2, PCOLCE2, NCAM1, DGKA, MXD4, CDC42EP1, FAM20C, IGFBP6, MYL11, S100A3, SDC2, WWC2, TRIM45, RFTN1, VWCE, RELN, PALM2AKAP2, KLC4, PAPSS2, C6orf89, BEGAIN, PKDCC, TOX2, ZNF596, CYB5R2, HLA-DPA1, APOC1, CALCOCO1, AHSG, ZNF223, DHH, SYCE1, GLCCI1, GPC4, SLC22A15, CDH23, HLA-E, TBX3, LGR4, KLHL24, HSPBAP1, ANTXR2, ANKRD6, PRAP1, CHST8, MBNL2, TBKBP1, ME3, PCDHB11, IGSF11, CNN1, WLS, FCHSD2, CD2BP2, FOLR1, ST8SIA1, CCL2, SNX21, PEAK1, TMCC3, CCDC88A, SRGAP1, MATN4, ARHGAP4, ANKS6, PCDHB12, MDFIC, SYT17, MMD, CAV2, EIF1B, NBDY, WIPF1, NTN1, ZNF362, KCNQ5, ACOX2, ABCC8, C6orf118, ELAVL2, PCDHB15, CD207, EID2B, SERPINH1, STAC, SEMA6C, NR4A3, ATM, PHKG1, SHISA4, COL5A2, RORA, KCNN1, PDGFRB, FAM227B, JAM3, FKBP9, TEX22, SSTR2, SH3PXD2A, CENPV, AXIN2, ST8SIA4, CFAP300, CEND1, EFNB1, IFIT5, CD72, FBN1, GRAP, DISC1, FNDC4, NLRP1, TUSC3, TUBB2B, FGF13, MOK, TRIB2, ANG, PLEKHO2, ELANE, GATA6, PCDHB9, PBX1, ADGRA2, ATP8B2, MAPRE2, PCDH15, KHDC1, FAM47E, OPTN, CBLN2, DZIP3, ASPA, UBE3B, MXRA7, MCAM, ZNF618, EPHB6, PHETA1, GABBR1, DBN1, CPNE5, DACT3, CLEC2L, WSB1, IL13RA1, TRHDE, C1orf52, VWA5A, SH2D3C, MRAS, SYNM, WWOX, MCC, MMP2, NEO1, HHEX, PHF19, ITIH3, ARHGAP31, NCALD, JARID2, CRTC3, SULF2, ATP11C, FBLIM1, GNL1, BSN, ZNF428, NR2F1, IFFO1, DQX1, ERMAP, GPR75-ASB3, ZFTA, RASGEF1A, LZTS3, GPR63, LY6H, FBLN1, CSRNP2, ISL2, TNNT1, RGS12, FMOD, ALS2CL, ACSL4, APC2, DCN, ING4, SETBP1, OBSL1, MIIP, NUAK1, SNAP47, CRISPLD1, FREM1, BCAS3, PIPOX, VAX1, ZBTB8B, IGFBPL1, OSMR, LEF1, CAPN6, DNAI3, FBLN7, INSYN1, DZIP1, GPC1, ANKRD16, PLCG1, IFT46, GAREM2, PJVK, RBPMS, PKD2, HLA-B, KLKB1, SEZ6L2, NEK1, MYLK, EXTL2, SEMA4G, NES, FZD4, RILPL1, COL6A1, PXDC1, SLC29A3, WDR86, SMG6, NACAD, EFR3B, DPYSL2, ST3GAL3, DNAJB5, RTL8C, SLC26A11, ATAT1, CFI, RABGAP1L, PARP3, JAK1, DIP2C, CFAP70, MRC2, ZSCAN26, PDLIM7, TAC3, NSG1, ANKRD50, HFM1, LMNA, TCP11L2, AGT, TRPV4, GLIS1, THBS4, FZD7, UTS2B, RCBTB2, PRX, COL6A2, PTPRE, TTC23, PTPN12, OGDHL, SERTAD3, ZNF608, MYO9A, RAB33A, ANTXR1, MSX1, CLEC2B, NECTIN3, CHST3, ETNK2, ZFHX4, GAB1, IGDCC3, TXNDC16, ATG14, KDM4D, CHD6, SUSD5, DENND2A, LRRTM1, HLA-DOA, OOEP, POPDC2, PLEKHH2, FAM229B, NHS, HLA-F, SYDE1, GXYLT2, PHF21B, HLA-DMA, HDGFL3, PLCD1, WFDC1, SLC16A9, RBMS2, SYT13, DLL1, S100A13, AMPH, ROR2, TGFB3, PARP14, CERCAM, MMP16, ULK2, RAB40B, HCFC2, RIMS1, PRPH, PCDHB7, MPP1, TNFRSF18, PPIC, PIGT, PLXDC2, ZFYVE27, ZBTB47, RPL31, RARG, FNDC3A, SCN8A, TNFRSF25, PKNOX2, MROH8, TCF7L1, OCRL, FRMD6, RABGEF1, NUDT10, PNCK, GALT, TBC1D13, CNTRL, TSC22D1, ZNF79, DAB2, SKAP2, GRK4, APOD, FNDC5, KLF12, EXTL1, IRF9, SZT2, CYP2C9, JCAD, SYNGR1, SH3BGRL, ITGA2B, DKK3, NELL2, TSPAN18, APBB3, SCUBE1, LCA5, HOXA7, APCDD1, MEX3B, ALG13, SLC38A3, SVEP1, TAB2, HOXB5, PNRC1, HR, SULT4A1, RFX7, RHBDF1, SLC4A11, GALNT10, ZRANB1, S1PR2, SERPINE2, TNNI1, SPMIP4, PGM1, ABI3, SERPINB5, KDELR3, CSF1R, RGS2, EPC2, KCNH3, NCKAP5L, C16orf86, MTMR10, S100A2, MLLT3, PLEKHG2, ZNF541, PELI1, JADE2, SGCB, LAMB1, DOCK4, SHC2, FKBP7, IQSEC3, LMO1, NAGS, MARCKS, CHST12, MATN3, RRAS, ADAMTSL4, EMILIN3, RTL5, FBXL13, OLFM1, SPRED1, RNF170, PPP1R36, LAPTM5, SPACA6, EFHD1, TOGARAM1, PIAS3, MYOM2, ACSF2, FBXL2, CHRNA3, CIMAP1C, CHD5, CCDC71L, DNAJC18, KCTD7, NRXN2, FST, PPP2R3A, FAM13B, SAMD14, POFUT2, ZSWIM6, LIX1L, CNFN, EVA1B, SVBP, DYRK1B, TMEM86A, LGALS1, SNN, RALGPS2, ARMH1, RHOBTB1, DNAAF11, RUBCNL, TDO2, TLN1, B4GALNT4, KSR1, WNT6, DUSP18, SPTBN1, HOXB7, UST, HLA-C, LRRC4B, PLP2, NPTN, LYPD6, DDAH2, PCDHB6, MACO1, PAX1, PARD6G, ARHGEF3, MRTFB, TSPAN31, B3GAT1, ACAD11, MSRB3, SPPL3, MAP1LC3A, FOXD2, PDE6D, ANXA6, NLRP11, CENPT, PALD1, TKTL1, FHIT, TRIM22, PBX4, ADGRB2, LHFPL1, RASSF4, DENND5B, HSD17B13, BPIFB1, ADAM19, SPATA7, LHPP, SPEG, DCAF5, BRINP1, TSPAN12, SPATA20, CCL26, PLEKHO1, SAT1, PELI2, STAC2, PJA1, VAX2, AGO4, CA5B, AASS, TSPOAP1, NEK3, MARF1, TPM2, PMP22, SH3GL3, S100A4, HLA-DRA, CHRD, SPAG8, DNAH12, BEX1, PCDH9, PTPRG, LKAAEAR1, ITM2C, MUC12, SH3TC1, HNMT, YIPF5, CDK17, FZD2, ZNF713, APH1B, PCED1A, SCN2A, ARNT2, ADAMTS13, CASQ1, ACIN1, SLC22A17, FCRLB, ZNF572, AP5Z1, HOXC9, MAP3K20, THNSL2, HS6ST2, KDM5B, ZNF610, FANK1, ENOX1, C1R, TF, RBP4, ARID5B, VASH2, PRDM8, ZBTB3, SRGN, DAPK2, POU3F2, BMERB1, TRAF3IP2, IL1R2, BOC, SPSB2, CLIC3, RBFOX3, PGM2L1, P4HA2, GNG2, TGFBI, MID1, ROBO3, PGAP1, PPM1M, GLI3, SLC39A13, EBF4, APPL2, LTB, HHIPL2, ZNF454, ABCC5, DOCK6, GPRC5B, BMP1, DOK4, INPP5D, MORN5, SLC35E2B, SMCO3, PLEKHG5, PTCH1, SLC25A27, GPX4, CD99L2, VWA5B1, IRS1, CMTM3, PIK3IP1, TAMALIN, IFI6, ALPL, IGF2, SYNGR4, ITGA5, PNLIPRP2, ARSA, ACSL6, PCDHB2, FHDC1, ZNF503, SLC27A3, INTU, EMID1, MAPK7, CCDC126, VSIG10L, MAGI2, PLPPR3, TAFA2, ATXN3, TSPAN6, TNFRSF1B, SH3KBP1, HMG20A, PPARG, SLF2, RTN2, MAGED2, ABAT, HIC2, COQ10A, DDX17, NISCH, RAI14, HSPB2, GLIPR1L2, THRA, ARHGAP20, CAMK1D, NBL1, SYNE1, ZEB1, RABAC1, BIRC7, CDH24, CD302, GRK5, OGG1, HLA-DOB, MAN1A2, NBEAL1, MAGEL2, PRKAB2, BBS12, LRMDA, LINGO1, PRRX2, SOS2, HOGA1, ELF4, PLCD4, SFRP1, LENG8, SLC4A3, NFASC, TET1, PCSK5, SRSF10, PTGFR, PROX1, SPARC, FEZ1, ZNF226, ANKMY2, CBLB, PSORS1C1, PARM1, SLC5A12, SLC2A9, MTF2, FAM149A, SMARCC2, ARHGEF6, ZNF697, SERPINF1, LIMD2, TCTN1, S100B, SRSF12, COL3A1, ZNF280D, MYOZ3, AFAP1L2, KLHL13, CATSPER1, ZNF555, TIPE3, VANGL2, ANO2, SHFL, GSDME, ENC1, PIAS1, ARAP3, KCP, C8orf58, KLF8, DNAH2, AKAP9, SERPINF2, MPDZ, GALNT14, CELF5, ELAPOR2, FXYD5, SBSPON, LRP2BP, CLCF1, OSBPL10, PRAF2, KCNH6, ATP1B2, CIB2, TTC23L, YPEL3, TRABD2B, CDKL5, ZNF513, ARHGEF25, ARHGEF40, NAP1L3, LHFPL2, AGPAT4, CCDC102A, TENT5A, PCDHGB4, TMEM176B, ETV5, CD276, NRCAM, CHN1, CCSER2, ADAMTS9, KLHL5, DSE, MAGEA10, CDH18, AKAP14, LRRC4C, HHAT, HOXB6, TIMP1, TRIM38, CRMP1, USP35, ALDH2, LAMC3, RNF217, TCEA2, ATOSB, GPRC5C, CUEDC1, CD68, SLC22A4, ZNF660, ATP10D, YPEL4, PLCL2, TMEM74B, SLC41A1, POGZ, EPB41L2, TTC28, ZNF558, LMCD1, APBB1, TMTC1, DLGAP4, IL34, KDM4A, TNFRSF11B, ZC3H12B, AKT3, MYL6B, WNT11, HLA-G, SUSD3, COLQ, HLA-A, ZCCHC18, ULK1, CRBN, SWT1, JDP2, GFPT2, BACE1, HDAC5, CTIF, SANBR, NKX3-2, KLF4, LTBP3, CPQ, TPBG, TP53INP2, C11orf96, CEP85L, LUZP1, ASAP3, CCDC3, SELENBP1, PML, GPSM1, DRC12, NRP1, LOXL2, TUBB6, QPRT, DCBLD2, KEL, NEURL2, RGS11, SCHIP1, MFGE8, MTURN, NLGN1, STING1, SGCA, KIF12, MEF2A, RHCE, ADH5, PNMA2, NPHP3, ARFGEF1, ARHGAP24, NPB, STK32B, TEAD1, CTSB, SPSB3, KIF25, PHTF1, GYPC, FAM43B, USP51, TAFA5, ZSCAN21, RECK, ARHGEF17, C10orf143, DCHS1, COX11, CFAP91, SCARA3, CHST2, MBOAT1, TNIK, GARRE1, CHST1, VPS39, MAP3K12, COL13A1, PCNX1, FAIM2, CNNM2, CAVIN2, ST7, STARD9, PCOLCE, ZBTB8A, GRIK2, ATP2C1, CHGB, EBF3, TMEM37, TEAD2, TRPC1, CCDC80, KAZALD1, MAPK8IP3, KCNC1, PDPR, RNLS, HLA-DRB1, ASPRV1, PPP1R18, SLC16A2, RRAGB, ZNF629, ATP6V1B1, ZNF189, AGBL5, ZNF783, BEND5, SMO, PGM5, KLHL20, EGFLAM, GNG7, ANXA1, ARHGAP23, SLC25A24, SIX2, FOXS1, CYS1, TGFBR2, ORAI3, IKBIP, PPP1R15A, FUOM, RNASEL, NUDT11, IRX5, POLR3GL, PRB3, SCN4B, PALM3, CTSO, HEG1, FUT8, PHLDB2, RTL8A, LARP6, ST3GAL6, ETS2, DNAAF9, GSC, PLCB1, FOXF2, CD63, IP6K2, APLP1, IGSF1, DNAH6, GDPD5, SHF, AKAP13, SEC14L2, AZIN2, NANOS1, TP53I3, DOCK8, IRAG1, HLX, SCRN2, NRTN, CCNB1IP1, PAX2, IL11RA, CEP68, SHC4, ST3GAL2, FCGRT, RCOR3, PAM, DTX3, NKAIN4, HOMER3, SESTD1, NOTCH4, ZNF493, COL8A2, SPARCL1, CYP26B1, ZNF135, SLC44A5, TMEFF1, RADX, PLEKHA4, NGFR, ZNF469, CDKN2A, KALRN, CTSF, COLGALT2, ERP27, PROCR, NATD1, CNPY4, FKBP1B, ELOVL4, PTN, ARSJ, TNFRSF10C, MAGED1, NID1, TNS1, SLC24A1, NTF4, USP11, PINK1, TBC1D1, SCRN1, AS3MT, ZNF124, FGFR1, TSPYL2, ANO4, IGFBP5, NICOL1, SRGAP2, PDZD4, FAXC, GRP, TRIP6, SELENOV, NR1D2, SLC40A1, BMP6, ZNF177, FHL1, COL5A1, PIP4P2, KCNMB4, SCN3A, PLXND1, YPEL5, P3H1, CP, PNMA5, ITPRIPL2, DST, ZSCAN9, HAPLN3, NAB1, CNTLN, LUM, PTPN13, CHRNB1, CXXC4, PLCE1, OSBPL6, PKM, HLA-DPB1, NFIB, FBXO32, HOXA11

Column: 41388_2018_488_MOESM1_ESM.xlsx-Cluster_II-1_2
Caption: expressed in the LNCaP–iGFP cells at any timepoint during the experiment (fold change ± **1**)  Supplemental dataset 1 - Clusters
Genes (536): H2BC26, MYO19, SOWAHB, SLC38A1, BRCA1, HID1, COBL, MBP, PSAT1, C10orf95, UCK2, DRC10, DOP1B, ACSL1, CLEC7A, FBXO25, ABHD2, HMGCS2, CORO2A, GCA, RHPN2, DTWD2, ENPP4, LEO1, FDFT1, MANSC1, TRIM46, SEC23B, PCCB, FAM174B, SLC20A1, VPS13A, A2ML1, HES4, MID1IP1, ELL3, FZD6, PKIB, ALAS1, LCP1, PLK1, FAM177B, NLRP2, IFIH1, MREG, TSPAN13, RHPN1, RWDD2A, LMNB1, TSPAN1, CKMT2, MRPS35, ERBB3, KIAA1671, CDC6, LBR, MIOS, UGT2B10, PNPT1, NEURL1B, POLR1B, BLM, LY6E, BRCC3, FAAH2, TFRC, RANGAP1, USP43, JUP, TK1, RAD54L, LAD1, SULT2B1, PPP1R14C, RBM47, PKN1, PLPBP, AGPAT3, STARD4, RIMKLA, ATP8B1, NCAPH, BUB1, ATP2C2, PIM2, MMP7, ITGA6, HSH2D, ATP6V0E2, CTRL, DNASE1, DHRS13, GCFC2, SLC18B1, NMU, NUP210, GTF3A, PLS1, TICRR, THEM6, TMEM125, CENPA, MAPKAPK3, FYB2, LARP1B, MYO6, FECH, FAM241A, L2HGDH, BUB1B, H2AX, TOM1L1, EVPL, DHCR7, VKORC1L1, TNFRSF10A, MTHFD1L, PDGFRL, EHF, CLDN7, MCRIP2, MAL2, EMB, CLSPN, NECTIN4, CENPM, PLEKHB1, LRSAM1, C11orf52, SLC1A3, SEL1L3, AKNA, GRHL1, ARG2, RFFL, OMA1, SH3YL1, TM7SF3, HSPA4L, TMEM184A, MELK, TMEM106C, DNAH11, GPSM2, IMPA2, EXPH5, DTX2, CCDC88C, FARSB, QTGAL, SHCBP1, RRM2, MSMB, INSIG1, CAMKMT, ECE2, CCDC110, ANLN, TACC3, ELOVL7, MYB, IGFBP2, KLHL36, LRRC26, MCCC2, MMAB, SCARB1, CLUH, MKI67, CDT1, CHEK2, AGFG2, PNP, PIK3AP1, CPNE7, SYNGR3, PAQR4, TRIP13, MSMO1, GPI, CCDC86, PSMG1, CHDH, GORASP2, CGREF1, GLYATL2, CYFIP2, ADAP2, SLC46A1, ELF5, ACP6, SQLE, FAM111A, XBP1, UCHL5, NSMAF, SLC6A11, HINT3, CD9, MYO5C, TMEM62, TMPO, SLC25A10, RDM1, OSBPL3, SACK1D, TUBA4A, SLC27A2, GCH1, CDCA2, BIRC3, GCG, TMEM238, CDH1, SLC29A2, C9orf152, RTKN2, KIFBP, DLGAP5, AP1S3, KIF20A, EML5, ENOPH1, C2orf15, MPZL2, HPRT1, CLDN12, PDSS1, FTCDNL1, C19orf33, ESRP1, AURKC, STC2, METTL8, ALOXE3, COASY, CDC45, KIF23, PRKAR1B, PRKCH, GALNT3, CDCA8, EPRS1, PDIA5, ALOX15, LRP8, TOP6BL, SEMA4D, PROM2, ZMIZ2, CYB5A, PPP1R9A, C6orf132, ADGRG1, PMAIP1, GOLT1A, NOLC1, OIP5, WDR76, RNFT2, SMKR1, GLYATL1, RFC3, TTLL12, BRI3BP, SREBF1, SAMD10, PRKAG2, LRFN2, BRIX1, TMPRSS2, OVGP1, ME2, REEP3, IYD, AURKB, CCNB2, SORBS2, GCLM, UPK3A, GNPNAT1, NDC1, NFKB2, LRATD2, POLA2, DLAT, ALDH1A3, RNF208, CEP55, RETREG1, PRSS8, IDH1, HJURP, NHSL3, NBEAL2, PIK3CB, GPR160, JAG2, RBL1, RAB40C, EPB41L5, SGMS2, SPINT2, WWC1, IRX4, PLEKHH1, PARD6B, CDKN3, TSPAN15, GET4, SKA3, UACA, TRAP1, CRB3, RAB3IP, BICDL2, ESRP2, AIF1L, PGAM5, EPCAM, HELLS, STAP2, CCDC183, SLCO4A1, CDS1, CEBPA, GRB7, PPP2R2C, ODAM, SFXN4, TTC13, BDH1, TMC4, H2AC4, LRBA, PATJ, TJP1, RAD51, RCC1, SLFN5, MVK, FERMT1, COMTD1, HSD11B2, GAS2L3, TUBG1, AKR1A1, MB, ELOVL6, TIMCC, ABCA3, SRPK1, METTL21A, BCAS1, E2F2, RAB25, SMCO4, SHROOM3, MYCBP2, SETD6, MCM4, KIF2C, IL17RB, ARHGEF16, CCDC85C, EPHX1, CYSTM1, TRAPPC9, ZSCAN16, KHK, ANKRD22, BSPRY, MORN3, BDKRB1, GALK2, ASF1B, RASSF3, ABHD12, SREBF2, MCMBP, ARRB2, MATR3, KIAA1217, ZNF511, NCAPG2, CRYL1, FADS1, FHOD1, HGD, ZBTB7B, MAN2A2, CISD3, HSD3B7, MCM10, CANT1, BKGD, ICMT, ULK3, SLC19A1, RIPK2, PADI2, CMTM4, PARVB, EIF4EBP1, ICA1, NHERF2, C1orf210, MCAT, CELSR2, LRRC8B, KIF15, MORC4, SPC25, SAMHD1, SGO1, DSCC1, SASH1, BRME1, ADGRV1, ISYNA1, SMPDL3B, MAFK, ZNF620, SULT1A1, WDSUB1, TRPM8, EFHC2, CDCA7L, DPP4, RELCH, EPHX4, SLC29A1, IARS1, AGPAT5, SECTM1, FASN, E2F8, LONRF2, SLC45A3, PIR, PRC1, CSPG5, KSR2, CLDN4, GYG1, ARHGAP8, SERP1, RAB17, ERGIC1, ACACA, SLC25A19, LRRC36, TMEM52, LIMA1, SH2D4A, ACOT7, PARD6A, GGCT, PKIA, PODXL, PGAP6, AK4, STK26, NCAPG, HOOK1, CXADR, SYNGR2, FANCI, CHAC2, GOT2, CENPI, AUNIP, RALGAPA2, MGST1, SLAIN1, IRF6, CXCL16, TBC1D1, SLC9A2, GAS2, ZDHHC2, SLC17A5, PGM3, ZDHHC23, RINL, FAM3B, IL6R, SAMD12, EZR, ZWILCH, ADCK2, ESCO2, GSE1, FYCO1, RFK, NDC80, DDX21, FEN1, EPSTI1, TM7SF2, CYB561, CDCP1, TTC39A, TLCD1, SPAG5, BAG1, PLPP1, HDDC3, SLC5A6, MYBL2, CCDC125, FAAH, NSD2, CYP2J2, MCM6, LRIG1, MCTP2, MTUS1, NEDD4L, ARFGEF3, LIAS, PLA2G4F, KLK15, PRR15L, GALNT7, CDCA3, MYRIP, TFAP2C, SQOR, SLC7A1, CRACR2B, TMEM123, TJP2, DDAH1, ALCAM, PDK3
